Paper: PMC7506541
Source: Rummagene, which extracts columns of genes from supplementary tables. Genes are given as human symbols even where the study used another organism, and not in the table's order.

Column: 41467_2020_18514_MOESM1_ESM.docx-1-Gene
Caption: NGS approaches are not ideally suited for mutational and frameshift peptide profiling of MSI cancers**1**  Supplementary Information
Genes (38): ABCF1, ACVR2A, AIM2, ASTE1, BANP, BAX, CASP5, CEP164, ELAVL3, EPHB2, FLT3LG, GLYR1, HNF1A, HPS1, LMAN1, LTN1, MAPRE3, MARCKS, MYH11, NDUFC2, OR51E2, PTHLH, RFC3, RGS12, RUFY2, SLC22A9, SLC35F5, SMAP1, SPINK5, SRRT, TAF1B, TCF7L2, TFAM, TFE3, TGFBR2, TMEM97, TTK, WASF3

Column: 41467_2020_18514_MOESM1_ESM.docx-2-Gene
Caption: NGS approaches are not ideally suited for mutational and frameshift peptide profiling of MSI cancers**1**  Supplementary Information
Genes (40): ABCF1, ACVR2A, AIM2, ASTE1, BANP, CASP5, CLOCK, ELAVL3, EPHB2, FLT3LG, GLYR1, HNF1A, HPS1, LMAN1, LTN1, MAPRE3, MARCKS, MSH3, MYH11, NDUFC2, OR51E2, PRDM2, PTHLH, RFC3, RGS12, RUFY2, SEC63, SLC22A9, SLC35F5, SMAP1, SPINK5, SRRT, TAF1B, TCF7L2, TFAM, TFE3, TGFBR2, TTC39A, TTK, WASF3

Column: 41467_2020_18514_MOESM5_ESM.xlsx-Supplementary_Data_1-Gene_Name
Caption: presented as epitopes by HLA class I antigens encoded by the most important HLA supertypes9,3**1**  Supplementary Data 1
Genes (247): ABCC2, ABCC5, ABCF1, ACVR2A, ADNP, AIM2, AKAP9, ANGPT2, ANKRD49, APAF1, ASH1L, ASTE1, ASXL1, ATG2B, ATG3, ATR, B3GLCT, B4GALNT1, BAG6, BANP, BCL10, BEND5, BLM, CAAP1, CAMKK2, CANX, CASD1, CASP1, CASP5, CCDC28A, CCDC43, CCKBR, CCN6, CDC25C, CDC7, CDKL2, CEBPZ, CENPF, CENPH, CEP164, CEP290, CEP57, CHD2, CHD8, CHEK1, CIRSR, CLOCK, COBLL1, COIL, COXFA4L3, CTSC, CUL2, CYSLTR1, DDX39B, DIAPH3, DNAH2, DPAGT1, DSTN, EAPP, EBPL, ELAVL3, ELOA, EPHB2, ERCC5, ESRP1, F8, FAM111B, FBXL3, FERMT2, FGFBP1, FILIP1L, FLCN, FLT3LG, FXR1, G2E3, GART, GBP3, GCC2, GINS1, GLYR1, GOLGA4, GPATCH4, GRB14, GRK4, HDAC2, HMGXB4, HMMR, HNF1A, HOXA11, HOXB7, HPS1, ICA1, INO80E, INTS8, KCNC1, KCTD16, KDM5A, KIF22, KIR2DL4, KMT2C, KNTC1, LARP7, LENG8, LIG3, LMAN1, LRTM3, LTN1, MAPRE3, MARCKS, MBD4, MCPH1, MED23, MED8, MGAT4C, MIS18BP1, MKI67, MLH3, MNS1, MSH3, MSH6, MYBL1, MYH11, MYO10, MYO1A, NDUFC2, NFRKB, NIPBL, NKTR, NRIP1, NSD2, NTAN1, OR51E2, OR7C1, OR7E24, OSGEPL1, P4HB, PA2G4, PIGB, PLAAT4, PLXNA3, PMS2, POLD3, PPRC1, PRCC, PRDM2, PRKCI, PRORP, PRRC2C, PRRG1, PTHLH, PTPN13, PTPN21, RAB40C, RAD50, RAPGEF6, RAPH1, RBBP8, RECQL, REV1, REV3L, RFC3, RGS12, RGS22, RIF1, RNASEH2B, RNF43, RNPC3, ROCK1, RPL22, RTN3, RUFY2, RXFP2, SAFB2, SEC31A, SEC62, SEC63, SF3B2, SGO2, SHC1, SLAMF1, SLC16A4, SLC17A2, SLC22A9, SLC23A2, SLC35F5, SMAP1, SMAP2, SMARCC2, SMC1B, SMG7, SP100, SPAG9, SPINK5, SREK1IP1, SRRT, ST8SIA6, SYCP1, TAF1B, TBC1D23, TCERG1, TCF7L2, TEAD2, TFAM, TFDP2, TFE3, TGFBR2, TMBIM4, TMEM60, TMEM97, TNKS2, TNRC6C, TOPBP1, TOPORS, TRIM59, TRMT10C, TTC39A, TTK, UBE4B, UBR5, UGDH, USF3, USP1, UVRAG, VDAC1, VEZT, VPS13A, VPS13C, VPS33A, VPS37B, VPS54, VRK2, WASF3, WDTC1, WNK1, WRN, XPOT, XRCC2, YBX1, ZC3H13, ZFTRAF1, ZMYND8, ZNF133, ZNF292, ZNF365, ZNF609, ZNF638, ZNF644
